Paper: PMC11211888
Gene lists read by software from the paper's tables and supplementary files (Rummagene). Names were converted to human gene symbols, whatever the organism studied; row order is not kept.

Column: main.nxml-Table_1-Gene
Genes (10): ALK ATM BRAF EGFR ERBB2 ESR1 KRAS MET PIK3CA ROS1
